Paper: PMC5497057 (part 1 of 2)
Gene lists read by software from the paper's tables and supplementary files (Rummagene). Names were converted to human gene symbols, whatever the organism studied; row order is not kept.

Column: ncomms15921-s5.xlsx-Sheet1-Unnamed_2
Caption: Supplementary Data 4
Genes (1353): SLC24A1, H1-2, PDE7A, UAP1, NOAZFP, PGM2, HACL2, CAPZB, TRAM2, BDP1, MUSK, MYO10, ST6GALNAC1, FYTTD1, PSMA7, KPNA1, RNF19B, ABCD3, CNTRL, AMDHD2, FBXW11, RNF17, DCAF13, ABHD14B, LARP1B, RPUSD4, HDAC2, LIG3, TLE3, BBS7, ST3GAL4, MATN1, POLL, KLHL20, MCM4, SRPK1, SV2A, MYO9A, HSD17B13, GART, NUB1, FRMD5, BLVRA, MDGA1, ZBTB40, ENO2, EFTUD2, LRIG1, GDPD2, MECR, PLAAT4, ANTXR2, SLC12A4, RDH16, AP5M1, AIG1, ABHD11, MICU1, PSEN2, RANBP10, NXPE4, BAZ1B, SPAG5, HNRNPUL1, CD2, PLEC, PIK3C3, TBC1D14, ELP1, EPO, UBR2, MCMBP, RAP1GDS1, WIPI2, ATF6, TSC2, KLF2, GRK6, POLR2C, SLC11A2, PLXNA3, LYSMD2, TRIM47, KDM3B, INO80, DDR1, WDTC1, LCP1, PTP4A3, SLC30A7, ST18, GPATCH1, SIDT2, ERC1, PHF20, MPND, SLC1A5, RAP1GAP, SGSM3, DCAF11, MBD6, UPF2, ITGAX, SLC75A1, FCMR, NAA25, ABCF2, CHD1L, EMC3, LAMA1, ARF5, GABBR1, SLC39A7, ZFP28, PTPRF, SGTB, SLC18B1, DERL3, DENND2D, AK5, DCTN2, LRCH3, NUP62, PSME3, NKAIN2, ATXN1, FGFR3, PHKB, DEDD, OGFRL1, BSDC1, TSPYL1, PLEKHG7, SCAF11, ANXA11, TRIT1, RASGRP1, DHX8, COG5, FNTB, RHBDL3, PARP12, NCKIPSD, THBS1, GHR, CHD1, DBT, CSMD1, CELSR1, CYFIP2, MSS51, ATM, ZNF703, ABCA13, TGM2, SDF4, COX18, CD74, BMAL1, BPIFB1, PDCD1LG2, UBE3B, NSMCE3, DST, CTSH, PSIP1, ZNF100, ASTN1, ASNS, GBP5, NT5DC2, CCDC14, RUBCNL, PKHD1L1, WDR4, SYTL2, METTL17, SDHB, MMP2, WIF1, GUSB, TRIM27, FHL3, TLL1, LRFN3, ABHD12, ARHGAP30, F11, JMJD1C, ITIH6, ZNF562, COPB2, KIAA1549, PRRC2A, CCDC13, PIM1, CTSD, OPRM1, ATXN2L, FIRRM, BTG2, FMO5, MICAL2, CUL4B, POLE, ADCY2, TRAF7, OR52A1, TJP3, FXR1, CTTN, NAA16, WARS1, SUMF1, STEAP4, FNDC3B, DCAF12, ABCC8, RFT1, PARP10, RAB24, TOP1MT, PLD2, PREP, SSX2IP, ARFGAP2, ZNF280D, PAWR, GRIN2D, SLAMF7, TK2, TRAF3, IGSF9, TFR2, PAICS, SF1, MYOCD, SQLE, ANK3, NRDC, CCPG1, CYB561, GPKOW, TNK2, STARD3, RCHY1, ALDH2, SORBS3, QRSL1, CUL7, HRC, VASP, ATP10D, PSD2, DRG2, ADGRG4, TACC1, SCIMP, FAIM, EML5, DIP2A, C7, DDX24, POGZ, RBM42, EXOSC2, EXOC2, TCF25, MNAT1, SLC7A9, KIF25, GRAMD1C, IARS2, STARD13, COL24A1, PFKFB3, PRELID2, HERPUD2, PIGR, NFASC, PIH1D1, CNTROB, SS18, GRWD1, SLC4A4, MAPK3, SLC34A1, CCDC88C, BTK, PPIE, MGLL, BUD23, BCL6, HNRNPDL, DENND1A, HELLS, DHX29, ZFYVE26, NHERF4, TEP1, UTY, TNIP1, ARHGEF2, DPAGT1, TOR1A, NUBPL, CRELD2, RTN4IP1, MST1R, SRARP, SCARB2, ASAP1, EZR, ACBD3, PRMT2, GBP4, TNPO3, SLC26A7, USP36, SIAH2, OPTC, HADH, RNF213, JAK1, PRCC, PPFIA1, CLCN1, EP300, PPP1R9B, GGPS1, ENY2, BTN3A2, PDGFRA, TRPV4, CCDC125, UTRN, SLIT3, PHYKPL, NUAK2, BOC, PICK1, NUBP2, GATB, RPS6KC1, SCFD2, PIP5K1A, COG7, LINS1, UBE4B, RECQL4, ASB13, MRPS28, PLA2G4C, PAX6, NDUFV1, PACS1, NLRP12, GALR1, ZNF570, CWC27, PNPLA6, TRIM38, KANK4, SETDB2, GMDS, TRIO, CRTAM, CTNND1, BAG6, TSPAN13, ADAMTSL4, SUPV3L1, CIP2A, PCNA, JARID2, NVL, DMXL1, CUX1, MMP25, ABCB1, MAST2, DRP2, CCDC50, DNAJA3, SYT10, EIF4ENIF1, ZNF99, OPTN, AHI1, RNF38, CPA6, PRLR, AHSA1, CHN2, FAM163A, RFC1, JADE1, GOLGA3, RECQL5, FAM3D, GSS, KPNB1, RGL2, KIFC2, SPON2, SLC25A37, CDH4, PKM, CTSA, BAP1, TIMELESS, PODXL2, PRKAG2, TBC1D1, NCF4, AKAP9, ZFR, SLC23A1, DIAPH1, STAT5B, LATS1, TMEM44, SDK1, PLRG1, KRTCAP2, SSH3, YTHDC2, TARS1, SUPT6H, FAM107B, GPAT4, HSD17B4, WEE1, OVOL2, CA14, DCUN1D4, SEMA3C, TAP2, FBP1, SLK, TMEM53, DOCK7, CKAP2, SEC22C, C5, ATR, RUVBL1, HBS1L, ANKRD28, ZDHHC14, MED12, NPHP4, FAM168A, EDEM2, VPS35, RGS16, GPRIN1, DNAJC13, COQ7, TOP2B, AKAP12, UBD, CLYBL, HAUS7, ZC2HC1A, CACNA1S, FLOT2, PDHA1, LARP6, SMG5, EED, TMEM39B, ADPGK, MFN2, ADGRL1, PI4KA, CEP350, MRPS22, ADAP1, TPGS2, ACAP2, NME7, FERRY3, SETD9, PRDM16, UBE2A, SSR3, SLC12A5, TNS2, MTOR, ATP6V0A4, IDH2, GLCE, WRN, MTBP, GBP7, SPATC1L, IQCH, GPN3, OPN5, COG2, ACAP1, FES, PCIF1, SPG21, BCAS3, PLSCR2, LEPR, SLC35D2, HTT, MAP4, CRNN, SAMM50, C1RL, CKAP4, SPEN, DCP1A, MAMLD1, ITGB7, GATD3, FHDC1, SLC71A1, CEMIP2, GRM6, ASCC2, PARVB, CHD4, CUBN, HACL1, ARHGEF12, DNAJB12, AFAP1, ATP6V1H, AREL1, DENND2C, CASK, ANXA5, LRP1, PIK3CD, FCRLB, DYNC2I1, IRX1, RASGRP2, CDKN2C, TERT, DPH1, THRB, PSMD3, UGT8, IKBIP, SPATC1, DKC1, OIT3, ZMYM6, ECH1, CCDC178, LCMT1, CDC5L, NCAPG2, LETM1, AIMP2, MSH3, ABCA4, ILDR2, MYH8, IDO1, UBA1, GPATCH3, SEC13, TNNI3K, IKBKE, AHCYL1, PAAF1, ZC3HAV1, GUCY2F, ICMT, RASGRF2, POLR3E, CSGALNACT1, ABLIM3, ATP13A1, SH2D4A, AXDND1, STX5, MMP10, PFKM, ACTMAP, RHOU, ACTL6A, EPSTI1, PHF8, GIMAP5, SYT2, QKI, LRSAM1, MAP9, CA12, NARF, TLN2, MAGEC3, IL16, MIF, RNF115, DPYSL4, IGL, PDE10A, MAN1B1, OR2G2, FRMPD2, CNN3, SLC22A17, C2CD2, NRG1, IGF2BP1, GABRG3, MBTD1, PSCA, NPHS2, MYH9, HCFC2, ARFGAP1, PARP6, CSPP1, PAK5, BCKDK, PMPCB, UTP20, IGSF11, PITPNM1, SF3B2, PTPRA, MED13L, DBNL, DNAAF6, DUSP23, IL17RA, CD33, TIMM17A, CTR9, NXF1, C1orf21, ARNT2, NR2C1, LAMB2, NEK1, BZW2, KCTD17, MAGI1, BACE2, EIF1AD, PRKDC, COG3, IPO9, COL12A1, YARS1, UBE2H, ITGA11, ZBTB37, TOX, ATP8B2, IVNS1ABP, ARHGEF15, NLN, OAS1, DNAJC30, ACSBG1, NOP14, GARIN5A, GFAP, LARP7, PRPS1L1, NEK6, PHACTR2, KLHL5, MOXD1, PCTP, MAP3K8, UBE2L6, CDK10, SDHA, CHFR, IFT140, ALG12, SUN2, INTS14, BLNK, PLEKHA5, CTNNA1, UBP1, TMPRSS3, VARS1, NEU1, ROBO1, BRD2, NXPH1, LARS1, RAB5B, SUGCT, SPICE1, GBP3, PMFBP1, STX6, EMC1, VTN, C1QA, TRAPPC9, ANKHD1-EIF4EBP3, CDH11, TNFRSF11A, SCN8A, BRCA2, DTX3L, PPP2R5D, DOK6, AIFM3, DDX5, FSD1L, DENND3, LHX8, PLAA, VPS13D, MCC, PIK3IP1, HLA-DRA, ARSF, ZDHHC16, RCC1L, EXOC5, CDK14, AP3D1, PLCB4, SEL1L, HLA-DMA, FOLR2, TEX14, HNRNPM, APOL4, ADH1C, FUBP1, EIF3B, ZNF746, CENPH, CDH6, ATP2A2, MCUR1, NDST2, KCNH4, TADA3, JAG1, MRPL12, ZNF277, KLKB1, ARTN, CYRIB, FLT1, MMP3, AKAP13, POLR3D, CCDC185, MRPL23, DNMBP, RSRC2, TFAP2E, UBR4, RIOK2, UBA6, OBSCN, CENPF, FAM120C, PPP2R1A, CANT1, ABCA1, RBP1, PRICKLE4, FNDC3A, NKIRAS1, MTMR9, KPNA6, NOS1AP, DRD3, OVGP1, SLC15A2, RSU1, LRRC41, SLC66A1, RIPOR3, CLPB, FAAH2, SPAG17, ELL3, DDX49, PSTPIP1, FASN, PRSS16, TXNDC5, POLG, UST, CCNI, NUP214, MYLIP, SEC23B, ABCF1, CSMD2, IARS1, MDN1, PARP8, C1QB, SH2D2A, HPGD, SORCS1, ADAMTSL1, LCN2, COL11A1, CUL1, SYCP1, MED8, FYCO1, SPTLC1, ADORA3, NUDT8, RGL1, UQCRC1, BHLHE22, TPD52L2, TCERG1, AHRR, TRPM2, TAB2, PREX1, ATP8A1, AADACL2, VPS52, NIN, SUCO, PEX6, MAFF, DOCK6, KHDRBS1, ESPN, SLC25A13, MTRR, FERMT3, MKLN1, ESYT1, TBX20, RIGI, RFX5, VNN1, DISC1, SYNE2, VPS41, IFI44L, DOCK9, C2, VPS45, SMPD2, KCNJ14, IGF2R, CPNE1, ERO1A, MLLT6, SHMT2, MFNG, AP3M2, KIF13A, SMARCC1, ZNF233, BTBD16, GSE1, CEACAM20, WDR7, MTMR4, BAZ2A, TGFBI, CEP85, TPP1, SPAG1, SLA, ZCCHC3, TRIM36, PRPF3, ITPR3, DROSHA, JMJD4, MAN1A1, NCAN, PEX3, IPO5, SLC15A4, NCOR2, PSMB9, LPXN, LRRCC1, CAST, RPUSD3, MBOAT1, CRAT, ELOVL2, USH2A, CBS, SQSTM1, PSAP, SLC7A11, TRRAP, NEURL1, RSPO2, IDH3B, CD247, PLK3, ULK4, PRDM2, ADAMTS10, ATG3, RFX3, SREBF2, PKN1, RPH3A, HELQ, GRB10, DCBLD2, ADGRG2, MX1, CTSO, ATP8A2, PRKACB, CD180, ADGRG6, RBCK1, LYN, PRDM14, TMEM259, ABHD2, HERC3, ARFGEF1, CACNA1I, PTK2B, PTPN13, ABCA10, TRPC5, SEC61A1, GBA2, DNAJC15, TNFSF10, KCNB1, ITPR2, ERBB3, NFIA, POLQ, SPTBN5, PDP1, PDLIM5, EP400, SLC35A2, KRI1, ABCA5, BTN3A1, HLA-DQA2, TPH1, HSPA12A, HSPA4L, CTPS2, CD81, HIVEP1, COPA, PLA2G4B, ACOT13, PRDM8, NCF2, CERS3, CALU, HS6ST3, PLXND1, CORO1A, MBTPS1, TRMT1, ZNF227, PAMR1, GPBP1L1, SLC7A5, SPTBN2, AFF2, CHIC2, UBE3C, RIN2, SYT5, PPP2CA, CTSW, TMEM39A, WDR26, P2RX4, ZNF701, XRN2, DDX56, ADAM32, VPS13B, MAST1, APCDD1, CPT1C, FRA10AC1, RIPK2, LMO7, ARHGAP8, TBC1D15, SSU72, SYNE1, CCDC83, TAAR8, MMP9, CD177, SLC37A3, NCOA5, SLC17A1, HENMT1, GABARAPL2, KMT2C, AP3S2, NUP58, KIZ, STARD3NL, UCK1, ZDHHC13, HNRNPH3, SETDB1, URGCP, COL11A2, PPT1, TTYH3, EIF4G1, ULK3, PDCD11, OR5P2, DLG3, DDHD2, SIDT1, PEPD, TOMM40L, SRM, EVI5, HGFAC, TOR2A, CDC23, PER1, ASAH1, SLC18A2, PRKAR2B, SELE, LFNG, COTL1, AGTPBP1, SMAD3, KDM4A, SLC1A1, NCOR1, FLT3LG, CTBP2, ANKRD17, PIDD1, PIGK, NEK4, TAF1C, IQCE, SGMS2, NPNT, SCAMP3, TOMM34, CYC1, IFRD2, PLA2G4E, SCMH1, EIF6, NEK10, ITSN1, TLE2, PLXNA2, RAF1, PARP2, EFHC2, RFC2, PTPRZ1, GNB2, CCDC17, RHPN1, NOL11, RNF10, WDR91, CAP2, PNPLA3, MARCKS, AARS2, LANCL2, PDE2A, SZT2, TENT5B, DNAH11, CPZ, RPS6KA5, MAPRE2, CEP192, RNF125, ZFP91, POU6F2, POLR2A, TWF2, DOCK5, RUFY1, SLC39A1, WLS, ARHGEF17, CMTR1, INTS11, MICU3, CENPI, FHOD1, HERC6, PCBD2, CDK13, NUP42, ZNF335, ZBTB3, HSD3B7, ALPK3, PSME1, KMT2E, SCP2, UTP11, SEC24C, MTERF1, COP1, MTFP1, ABI3BP, UBR5, CD72, PRDM1, DDX21, NUP155, LHPP, NFE2L1, ARSL, CERS4, RDH10, KCP, GPS1, USP9X, NCBP3, CD19, GRAMD2B, NUP210, SLC25A25, PPIP5K2, ELMO3, USP20, ADPRS, RAD17, NFKB1, WASL, BCL11B, WDR59, ACD, UBLCP1, AGAP2, CNOT1, SLC36A1, NCK1, SKIC3, WWP2, CLDN15, DUSP12, OXA1L, ATG13, TRABD, PGLS, CEP63, ANO1, USP24, ERMAP, GSG1L, RARS1, TRMT13, TNS3, SV2B, NCAPH2, CDA, RMND5B, TBL2, GCNT2, SLC4A7, ACOX1, LRAT, HSPA6, CAPN2, EPS15, SLC35H1, GOLGA5, EFHD2, CD44, C15orf40, IZUMO2, NLRP9, ADGRV1, ALG3, IRF8, DNTTIP1, DTNBP1, PLA1A, LSP1, ENPP6, MCCC2, FAM120A, XPO5, WDR3, SLC6A5, SPTY2D1, NBN, ITGA5, EXTL1, CHID1, NMT2, TRIM41, MAP3K4, THOC6, ESYT3, ARB2A, METTL3, SLC2A5, TET1, GABRG1, OGT, INTS8, NELFE, RMND1, ECE1, FLOT1, AGPAT3, DAGLA, SMAP1, RPS6KA2, IFT27, SNX9, CELSR3, SLC12A8, MACF1, ATP13A5, SLC9A9, AGXT2, TESK2, TBC1D31, CCDC171, MYOM3, KLC2, VIM, DYNC1H1, CSMD3, RPS6KA6, ITPKB, CCDC112, PDZD9, HSD11B1L, EFNA1, MAPK10, PKN3, RBBP8, TRIM33, RELB, LCK, SERPINB6, LAP3, SPINT2, ERCC5, PIK3C2B, ODAD4, IFI30, FTSJ1, EIF2A, SESN1, MCM7, DGKA, MAP10, FCGR1A, RAPGEF3, DENND6A, MVB12A, AP1G2, MCM5, TLR9, ZNF691, EVL, SLC26A9, FNBP1, WDR1, NFXL1, WFDC1, HLA-E, NOL4L, TXN2, WDFY3, SLIT1, PGAP3, RBFOX2, KL, CXCL10, CYBA, EXOC1, SLCO1B1, HYPK, COMP, WDR13, VTA1, PRKAA2, TRAF3IP2, SCFD1, BTBD1, ABCF3, C8orf33, FKTN, TRIM28, ZWILCH, RASSF2, GLI3, IGFBP3, GAPVD1, BMP2K, NKG7, ATP6V1C1, SNX2, SIGMAR1, TMED4, ZSCAN12, DDAH1, ROGDI, ATL1, IQGAP1, TMEM204, ENTPD5, ODF2, SGPL1, TNFRSF9, TRAPPC11, RALA, STT3A, GRM8, POLR3A, KDM1A, CD160, DEF6, TTC17, NDUFS2, POGLUT2, USO1, WDR62, MTMR6, GRSF1, RAB40C, F12

Column: ncomms15921-s2.xlsx-AA_PCa_vs_EA_PCa-Unnamed_2
Caption: Supplementary Data 1
Genes (2443): HTRA2, FUCA2, IARS1, RNF19B, LTB4R2, PDCD11, MYBPC2, UNC13B, LAMA1, ISCU, SPTBN2, NCAPG2, TMEM39B, BAG6, ADCY5, MYO3B, ENTPD5, KCNH4, ROCK2, WDR6, BUD23, NUF2, MMP10, DENND4A, APOD, DHX30, RNF139, RBFOX2, PSD2, CYP2J2, LENEP, PRDM8, DCTN2, GPN3, LRRC17, PKD2, PES1, CCDC171, TGM2, USP36, MAP2K2, RASSF2, DYNC2I1, STAB1, MOB1A, PHF14, KLHL20, MAGEA12, MCM7, CLPB, NCOA1, NIPA2, CNOT4, PDK1, AHRR, RBP1, DIP2A, OGG1, ESYT1, RAB40C, ACTL7A, KCNMA1, VPS45, FLOT2, TNS3, PPM1B, BCKDK, ZDHHC14, CA14, C5, NUP42, GPRIN3, GUCY2F, SIGMAR1, RIPK2, CCDC88C, PAICS, MED20, GRB10, CD3G, FAM168A, GABRP, BPGM, ISLR2, THOC6, NIBAN2, PSME1, UPF2, CAST, OVGP1, LAMB2, TNIK, RGS16, QKI, CUBN, CTSA, KIF19, LRRC9, CCNY, FHDC1, SYCP1, NKAIN2, SPEN, EXOC6, JADE1, DCLRE1B, COPA, PLXNC1, DTNB, MYLK2, MAN1B1, PCBD2, DYNC1H1, PRELID2, KMT2C, CDT1, SUPV3L1, THRSP, KAT2A, LMO7, EGFR, ZNF672, CASD1, IGFL1, CD5, PSME4, NUP210, NDUFS1, MBD6, LAT2, C15orf40, DNAJA1, XYLB, TMBIM1, ZHX2, HIP1R, ABCG8, RB1, ITIH6, PDCD4, PCTP, SMC2, FYTTD1, ESRRA, ATP6AP2, CSMD3, SYT10, CDC23, FLOT1, TRPV6, CEP63, POLR3K, TBC1D31, AREL1, PLOD1, SLC39A8, BAZ2A, JKAMP, BDP1, PIP4K2A, ANKRD28, YTHDC2, KIF5C, TMEM63A, POFUT1, QRSL1, ZNF703, BTN3A2, OR52A1, ATG7, ZNF570, DDX4, P2RY4, CSPP1, DCBLD2, CREB1, DDX1, SULF1, GPKOW, ILDR2, PARP6, SIRT6, TNKS, CYP2S1, ATP8A1, GART, NCOA7, NIPBL, REV1, BLMH, TARS1, ALG3, VPS54, MANF, NRDC, GSTA2, DYNLT5, NCBP3, PASK, CCT4, RELN, ITFG2, CEP350, NABP1, NACC2, BCL6, CRTAM, CSGALNACT1, CYBC1, PCNT, YWHAE, HELLS, SV2B, VIL1, CEACAM20, SMAD3, SORCS1, TRIM47, PHC2, SLC39A14, PRDM2, PPP2CB, EVI5, WWC2, GCLC, IFT27, GPBP1L1, PKN1, ABCA10, NIN, IQCE, KCP, SCN5A, CYP27B1, STXBP1, XYLT1, UBD, ENKUR, DHX36, ZNF335, SH3RF1, DDX56, NEK1, SLC44A4, CRAT, SERPINB6, CCNI, TNRC6A, INPP5D, SSH3, NEDD9, ITGB1BP1, GAB3, ZBTB40, GCK, PPP2CA, LARS1, GPR183, FGFR4, NAA40, AK5, SANBR, CD207, ARRDC3, SRSF6, SLC8B1, HDAC4, LRRC41, FASTKD2, SCN3A, SLC6A5, ACTL6A, SLC22A16, MARCO, USP24, SLC23A1, UQCRC1, SERP2, RGL1, POLR3E, MYO1B, ODAD4, ATP2A2, GALNT2, HNRNPDL, LRFN3, HNRNPM, NDUFA10, GPD1L, TPP2, RBM42, SPAG17, RNF17, UCK1, ITPR2, KIF13A, RIMBP2, SRSF2, SEC23B, EIF1AD, RAP1GAP, FBN1, SKA3, WDR62, LBH, YIPF1, RSPH6A, RECQL5, FAM107B, ELL3, GLDN, NUDT13, REPS2, MCM4, ZC3HAV1, TNPO3, TSPAN13, FCMR, NPNT, PCIF1, SLC66A1, SDHB, CASP4, POLR2C, PHKB, GAPVD1, ITGA9, CD33, CCR3, PARP2, URGCP, LARP6, VPS37B, AAMP, GRSF1, TP73, YARS1, ZNF644, EIF6, REEP1, TFCP2L1, WDFY3, MX1, EIF4E2, GALNT1, TLE2, F11, SLC6A2, CKAP4, P4HTM, USP3, LRP1, DOCK11, SCAF11, PGAP6, POU6F2, ESRRG, APEH, COPS2, CDH23, TENT5B, DOK6, LAMC1, RHOU, ARF5, DAG1, LILRB4, USP34, CTDSPL, ANTXR2, GPX7, MECR, DLGAP5, BTBD16, GKN1, POLE, CD177, SEC24C, PHACTR3, USP39, PRR30, ZSCAN32, RAPGEF5, ELF5, DBT, WFDC1, TNFRSF9, SCFD1, FKBP1B, RASGRF2, RHPN1, DHX57, CPLX2, GRAMD1C, ACAT1, TNFSF10, SCN11A, CNBD2, ACAP1, PBRM1, SEMA3F, TAB2, LYSMD1, THBS1, SUPT7L, CD68, CCNL1, GFPT1, GARIN5A, LRCH3, KRIT1, GOLGA5, ULK4, LSP1, ZNF280B, ERAP1, PKN3, GML, ABHD11, MORN5, ADRA2A, EXOC4, FAM186B, ERCC8, MPO, CCDC7, NCAPH2, NOL10, EIF3D, RCHY1, SCN1A, CCDC141, EFTUD2, SLC22A23, PLSCR1, RAB10, RHBDL3, RMND1, CA12, FOXN2, NARF, PDCD1LG2, CD180, LMAN1, SGMS2, RAB11FIP3, CD79A, UBA5, BPTF, GABRG3, COL11A2, CACNG1, HPGD, STEAP2, SOD2, TMEM171, CDA, TNNI2, ZNF197, PLA2G4C, PREB, SMYD2, C2CD2, CDK13, WRN, LAD1, VTA1, GUSB, IFT54, MAN1A1, ASAH1, PARVB, MAPRE2, TPGS2, LRSAM1, RARS1, RMND5B, ABCC9, PNPLA6, AMDHD2, ANG, TEP1, SLC35D2, MCUR1, MYBPC1, STEAP3, DUSP10, GGPS1, UBE3C, SLC25A37, ZWILCH, POLR3A, COL11A1, NOL4L, EPB41L1, SHMT2, TMEM138, WASL, JMJD4, LRRC4C, AP3M2, ADCY2, GNS, CORIN, MELK, FES, UBE2D2, MARCKS, EMC1, TRNT1, PRMT2, USP9X, TTC17, PCP4, SSR3, MFN1, TRIM45, RANBP10, TFRC, MTFP1, TGFBI, SRM, SETDB1, TECRL, TCERG1, STX5, GPC6, CCDC14, DGKD, ZDHHC13, DTX3L, SLC29A3, LIG3, ARMC9, NEU1, LINS1, ADGRG2, PTPRF, MEF2C, IGL, CNN3, IK, MPP4, COA5, UQCRC2, TNS2, DCT, PLEC, CDK14, ZMYM6, TICRR, ATXN1, FAN1, USO1, FN1, XRN2, TRPM4, PIGR, SNX2, MATN1, PREP, HCFC1, TLE3, PSMA1, MDN1, PSRC1, FUZ, UGGT1, MCC, GMDS, BMPR2, FNBP1, FAIM, MAP4, NR5A2, GOLGA3, DHX34, INTS15, MGAT5, PGAP3, MON2, TIFA, PAQR8, CAD, HSD11B1L, UMPS, ITGB1, SLC34A1, COQ7, CFLAR, MFAP5, ERMAP, ZMIZ1, SQLE, MFN2, CCDC125, GRM8, TAF6, RABGAP1L, ERO1A, PPIL3, RASA1, CDH6, WDR55, CREG1, TMPRSS11A, GCNT2, RDH16, KRT28, SYT2, NUP62, GTF2I, CC2D2B, PPIG, FAM217A, NOL11, MICU3, COL24A1, ATP8B3, PIM1, UST, TBC1D1, DRC1, PER1, BPIFB1, HDLBP, SORBS3, CPA6, FOLR2, ARHGEF2, ZNF474, RAF1, NUMBL, SYDE1, RAB17, CNOT1, SPTBN1, PPIB, IGFL2, SUCO, RGSL1, LRBA, STARD3, ROBO1, TRMT44, LYN, ATP13A2, PLAUR, RAB5B, TRAF7, ZXDB, PLAA, DNAAF6, LRIG1, MKI67, ASH2L, ACD, SRSF5, SYT5, NPLOC4, CALML5, WDR75, ABCF3, ANO1, CHGA, CISD2, GNL3, TMEM43, MTPN, GRAMD2B, ASCC3, SLC3A2, CNOT6, AIMP2, PIGW, UFM1, TNFRSF21, GRIN2D, BLNK, TMEFF2, ECEL1, RNF123, MATN2, EIF3B, DAW1, NUP58, ARB2A, NICN1, ITGA4, CNDP2, FOXN1, ATM, LATS1, TAF8, AHCYL1, GLI3, PRPS1L1, CRIM1, DNPEP, KCNB1, SLC9C2, GPR83, DNAJB4, H1-2, SAMSN1, CYBB, RFT1, CCNB1, FAM120A, SLC13A2, RASGRP2, SPINK1, ATR, NETO2, PASD1, NFE2L2, COX18, ERBB3, PTP4A3, EXOC2, WDR41, ZNF267, HSPA12A, NEK6, IFI44L, ZFYVE26, CRISP2, ABCG5, SPATA6L, CORO2B, NCF2, CDH15, MDP1, ADH1C, VPS41, EIF1AY, INTS11, PLRG1, MYOCD, CYBA, AHSA1, AGPAT3, EPS15, RNF125, MLPH, GSG1L, ZFP36L2, GBA2, PSCA, RCAN2, HOOK3, ZNF707, DNMT3A, TNK2, CHD3, FRMD5, ORC4, ATP6V1C1, CRELD1, HSPA1L, PBX2, BCAT1, GBP3, TRNAU1AP, DCST1, C3orf22, FHOD1, PARP8, SLC13A3, NGEF, PHF8, JAK3, YWHAG, SRARP, GIP, SHPRH, GLCE, TMEM62, AMMECR1L, EIF2AK3, ZNF514, HEATR1, TSPAN17, CHID1, ANKLE1, E2F3, PTBP3, ESYT3, SLC35D4, NCF4, COG3, ENPP6, MCM3, HINT1, SF1, SLC36A1, COP1, RNF19A, ERCC5, PGM2, ODAPH, DLG2, TPD52L1, TENT2, DHRS3, RUBCNL, WDR89, PLA2G4E, NLRP12, HSPG2, SDK1, SACM1L, PRDM16, ITGA11, GABRR1, REG1B, ABLIM3, NUP155, GOPC, CLYBL, SAP18, ATP2B4, PLXND1, MTBP, CYC1, ALK, NKX3-2, CCNG2, SPTY2D1, MSH3, KPNA6, AGXT2, SESN1, TFR2, CAPN7, NCKAP1, CEP85, MBTD1, GABRG2, MICU1, PSMD12, TNNI3K, EEIG1, SDC1, NAGK, KCNA10, SLIT1, DLG3, RIN2, MRFAP1, CEMIP2, TOR1AIP1, SMG1, SEC61A1, PRKACB, TOMM40L, TFB2M, NOS1AP, MBOAT1, SLC30A7, ZMYND15, STOML3, USP16, SLC1A4, SLK, NDST2, SLC18B1, VAV2, SETD7, PITPNM1, RIPPLY3, STK11IP, OBSCN, RBBP8, PRSS16, POP1, IGF2R, EED, ARMCX3, CAMKK2, ITGA6, DDX21, NAA16, CTNNB1, RSPRY1, TRIM28, KCTD17, ICOSLG, KRTCAP2, HBS1L, SIAH2, GABRA5, DOCK5, PDLIM5, EXT2, SLC22A7, LAP3, ARHGEF15, DENND3, GCNT1, NAT1, RUVBL1, GALNT3, ALKBH8, LRRC19, PDGFRA, SNCA, MTMR4, SPON2, ST6GALNAC1, CTSH, PGLYRP3, GFM1, TMPRSS11B, TESK2, MED13L, TMEM39A, ERICH6, COTL1, SLC28A1, ZCCHC3, STIL, EFHD2, PLSCR2, CEP192, ARGLU1, SH2D2A, G3BP1, CMTR1, OPTC, NAA25, CACNA1A, RNF144B, WDR3, TOP2B, GHRHR, NOP14, NKX2-8, ADGRG5, ZNF701, MCM5, GCFC2, CTR9, CASP8AP2, SPAG16, RAB31, DCUN1D5, MYC, ARTN, PKP4, CCDC112, UBR5, PTH1R, NME7, PLA1A, MICAL2, ATP8A2, NOAZFP, SYNE2, TMC3, WIPI2, TRPM2, USH2A, UBR2, TSPYL1, SLX4, MYH8, ATP1A4, CENPI, SYCE1, SPATC1L, PIGG, SAMD9, SLC11A2, EPB42, ERC1, TDRD10, TACC1, ASAP1, SDHA, MAGEC3, NUCLEOLIN, ARSF, NR1D2, LAMP3, DCHS2, RALA, ANK3, RRN3, ERI2, SLC7A9, PICK1, RASGRP3, DUSP23, CACYBP, ZKSCAN7, FNDC3B, MDM2, SLC22A3, GHR, MAP3K4, RELB, TMEM260, PDZD2, IFT140, ITSN1, STARD3NL, ATF6, LHX8, NSG2, PPIH, C8A, DEDD, LFNG, DCTN6, CELSR1, SEC14L2, CLCN1, VPS52, NCKAP5L, RMDN2, DLEC1, SSX2IP, PARP10, SCIMP, PLXNA3, HADH, TRIM33, SNX9, ZFR, NEB, CORO1A, ATG4C, TXNDC5, PPM1G, SLC1A5, GPAT4, HIPK1, DKC1, FEZ2, SMOC2, POGLUT2, IGFBP5, MYH9, PDE6H, SCP2, SF3B1, RCC1L, UBE2L6, UBE4B, AKAP5, CYP2R1, EML4, ERCC3, TRAF3, EDEM2, PTPRM, TRMT1, ARHGEF17, GALNT11, SPR, KHDRBS1, SLC5A6, MIF, VIPR1, SEC22C, PRMT5, KRT2, SORCS2, PIP5K1A, CHFR, PFKM, NUTM1, CXCL10, DNAJC30, IL6ST, MMP9, UTP11, TBCB, PEX6, FANCL, EZR, OPTN, RASGRP1, ATL1, BTN3A1, TRRAP, MEGF11, PEX3, SUMF1, METTL17, PPP2R5D, FSD1L, RFX3, SMAP1, EPB41, ZNF100, UGT1A9, WDSUB1, ATP13A1, JMJD1C, BTBD9, KLKB1, PHACTR2, SQSTM1, ISG20, PIK3IP1, GDPD2, HIVEP1, NEK10, MAT1A, KDM1A, CASP10, GPATCH3, AGFG1, CSMD2, NUDT8, SLC6A1, HLA-DPB1, MAP10, NCK1, PLCB4, EFHD1, CALN1, SLC10A2, GRM6, IKBKE, TBC1D15, ANKRD13B, COPB1, BMAL1, PREX1, NLRP7, BHLHE22, ZNF451, MAP2, SLC12A5, MYRIP, HSPA6, INSR, FASN, STAT1, SPICE1, ZC2HC1A, DENND2D, HLA-DMA, WASHC5, DUSP3, SLC24A1, SLC26A2, STT3B, SWAP70, DIAPH1, WDR91, APBA2, RHOF, ADPGK, HTT, CYP7B1, CCPG1, LTBP1, DDX49, IL17RA, CCDC28A, EML5, CERS4, SLC35A5, TK2, MS4A12, CIP2A, COL6A3, BCL2L14, HELQ, BAK1, DBNL, FBXW11, PYGO2, FUT5, USP20, ICMT, CLRN1, TAF1B, BACE2, ZNF746, RIOK2, PPIP5K2, ABTB1, COG5, FSAF1, OR2W3, ZFP28, PNPLA3, SGCZ, CBS, KIAA1549, RABEPK, ST18, MRPS28, MMADHC, ALPK3, IL1R2, IDO1, NUP153, PDHA1, ELP6, ZDHHC16, DRP2, TAAR8, UBP1, THOC2, SAMM50, ICA1, HAO1, PIGK, GALR1, PLK4, MLLT6, CHD1L, NLN, SRPK2, CASR, HERPUD2, DCAF12, DUSP12, KPNB1, IQGAP1, BCL11B, ANKHD1-EIF4EBP3, KLHL10, CSNK2B, KIF25, DMXL1, RPS6KA2, FAM120C, UTP20, CD160, SOX11, SLC1A1, NGLY1, SLC22A11, AP1G2, WDR7, WARS1, CDC5L, INTS14, LYSMD2, BBS7, GNA13, ADAMTSL4, ULK3, COBLL1, TPD52L2, KRT1, HSD3B7, LPXN, DOCK9, HYPK, TEX264, GNB2, PRG4, CASP7, SPG21, ACBD3, C1orf21, HOXC9, DERL3, SEL1L, DDX46, CASP8, TNFRSF11A, CACNA1S, TRAK1, YEATS2, IGBP1, SCAMP3, NCOR2, RFX5, DNAAF8, EMC6, SPAG5, UBIAD1, ICA1L, SPEG, IDH2, CD86, CD1B, LHFPL1, TRAPPC3, CARS2, PRADC1, CRTAP, CNTRL, GPR108, F2RL1, FERRY3, TOP2A, GIMAP5, PIH1D1, HGFAC, SMARCAD1, DNAJC13, UBE2J1, MIPOL1, PSTPIP1, DCAF11, WDR59, ABHD12, ADAMTSL1, UBR1, EPO, FRMPD2, ARFGAP2, NUB1, MAPK10, SETD9, LRP12, OAS1, NXF1, TRIM38, CSMD1, UAP1, IPO9, SEC13, NEURL1, BIRC6, ZNF99, NFE2L1, ZP4, WDR12, P2RX4, STOML2, ZEB1, SLAMF8, NXPE4, DNAJC10, NRAP, CRNN, MRPL4, ECH1, PEG10, GBP4, POLR3D, LARP7, CCDC178, SRPK1, TMEM204, TNS1, DCAF13, STX12, SLC39A1, PPM1A, CASK, WDTC1, TMEM109, BTBD1, SLC35A2, INTS8, SPINT2, EPSTI1, PLAAT4, OGT, ERBB4, EGFL6, CCDC138, EIF5, TSC2, MAD2L1BP, TRIO, NMT2, NCKIPSD, NCAN, GGCX, KLHL5, LY75, TRO, ABCF2, HACL2, UTRN, TTC21B, AKAP9, MAP4K3, RAP1GDS1, RNF38, CDK10, ACYP2, STT3A, CERS3, WDR13, ATP5MC3, CLUL1, WFDC5, KIF1A, PIKFYVE, TOR1A, EPB41L2, SHC1, IPO5, UBE2A, WDR54, AGTPBP1, MTMR9, VTN, TFAP2E, SLC2A8, SLIT3, FLT1, ACOT13, CYRIB, CENPE, NIF3L1, LRP2, EXOC5, HERC3, MYO9A, MB21D2, PARD3B, IARS2, ARL14, HERC2, MEAK7, ELF3, TWF2, RGL2, PSMA7, SGO2, SLC39A3, POC5, SRGN, CYB561, DPYSL4, ABI3BP, GOLT1B, VASP, CHSY1, CALCB, ATG13, SUGCT, CR1, BTNL2, SIGLEC6, PRKAR2B, COG2, TPH1, PPT1, DCUN1D4, ODC1, PSD4, OTOGL, PHYKPL, STK40, HDAC3, DNTTIP1, SUGT1, RPS6KC1, RSU1, CTSO, CTSB, RBCK1, TPP1, ZDHHC9, ODF2, XXYLT1, USPL1, ENY2, FXR1, TINAG, RAB24, GLS, SPTLC1, IGSF9, PHAF1, SMARCC1, POLR2A, PAX6, DCP1A, HDAC2, CD28, MSS51, BRD2, TRPC5, PMPCB, EIF4G1, DTNBP1, CTSD, LGALS8, ST3GAL4, AKR7A2, RAPH1, LCP1, RGP1, RTP3, IVNS1ABP, ACTMAP, BCL2L13, C2, VNN1, LRP1B, HNRNPH3, KLHL13, DPH2, OTOS, H2BC21, SCARB2, CD72, TUBGCP3, TAP2, CAP2, EIF4ENIF1, ZNF233, DDHD2, RTN4, FAM53C, ZNF615, MGST3, POGZ, SYTL2, C8orf33, GRWD1, CFAP97, THRB, UBA6, TLR9, GCNA, GSS, MASP1, CDC14A, NEK4, SLC15A4, TRIP12, PRLR, SLC71A1, ABCA13, IDH3B, MMP2, ADGRF3, DOCK7, DAPP1, VAPB, PPP1R9B, CDH4, ECD, HAT1, CELF1, PTPN13, CMKLR1, DEF6, RAB11FIP5, EP300, CD9, CD247, AHI1, DNAJC15, REL, HLA-E, HSD17B4, PAWR, APCDD1, ATP5PB, CSH2, PAMR1, SCIN, MED6, BEST1, PLEKHA1, DOCK6, AP3D1, BDKRB1, KRT23, MRRF, BZW2, MYLIP, RSAD2, OXA1L, MTERF1, MED12, STX6, GBP5, HOXC13, OR2AE1, CHIC2, FNDC3A, LCK, ALG8, FAR2, ATXN2L, C7, DNAJB12, STAB2, CRELD2, F12, STUM, CDX1, ZNF385B, AFF2, GIGYF2, NEDD4L, SSU72, CYP20A1, ANXA11, GNAS, TMPRSS3, SLC12A8, CCDC13, LDB3, RAB8B, GC, KIZ, HLA-DQA2, TCF21, CORO2A, C1R, SERPINA1, LIPI, CLPP, SLAMF7, OPN5, ASCC2, PIK3C3, PPP1CB, VIM, FAM163A, CUX1, SMAD5, MGLL, ZNF397, ZNF227, SELE, ASB13, KDM4A, FARP1, EXOSC2, IZUMO2, CCT7, AKAP12, UBE3B, CAMK1D, POLR1B, CD81, C4orf17, GATD3, AP3S2, PEPD, RFC1, SLC2A5, FBLN1, IMMT, EMC3, ATP8B2, KLF2, PTPRN2, FKTN, APOL4, BRCA2, SREBF2, GJA9, RAC2, INO80, GRHL2, AIG1, UBE2H, IZUMO4, ZPLD1, CENPH, BOC, AIFM3, CAND1, DCC, TLL1, ABCA12, CCDC197, ZNF571, MED8, FERMT3, MORC3, SIDT1, PXN, KLC2, GPRIN1, ITPR3, DLL3, RDH10, SIGLEC5, CCDC50, LEPR, KDM3B, DPAGT1, NELFE, RNF43, PLD2, POLL, BAP1, PRPF40A, RHOA, ABCC4, CDH11, ASNS, PTPRZ1, PIK3CD, TET1, CLCA1, AKAP4, TECPR2, PDE10A, DHX8, ZNF562, FAM3D, DNAJC28, UQCC1, CAPZB, NVL, CAPN2, ANKRD44, CTBP2, CIC, CANT1, ST7L, SESTD1, CCDC17, NDUFS2, NRSN1, SUPT6H, CFB, PARP12, TEAD1, KL, IL16, SDF4, GRIK2, CCL17, ATL2, HLA-DPA1, ABCD3, PRCP, BBS9, ADAM32, IKBIP, CNTNAP1, C1QA, TBC1D8, SGTB, NAV1, NME9, GABBR1, OPRM1, SH3BGR, CHCHD5, CPZ, SLC7A5, CTNNA1, TXN2, SP8, MYLK, HAUS7, CTSS, TMPRSS5, NRG1, TPD52L3, ADORA3, ELMOD1, FMNL1, TMEM259, MAMLD1, TBX20, UTY, ARHGAP30, PHF20, AP3S1, PACRGL, COL12A1, RPUSD3, CNBP, ABCB1, NOS3, GLMN, MAP3K8, HERC6, EVL, EHBP1, CWC27, ACSBG1, VPS35, HSPA9, OXSM, ABHD10, TGS1, HK1, SCN9A, GPS1, SLC25A13, DNTT, EIF2A, ALDH2, PRKRIP1, CCDC185, ARFGAP1, MRPL42, POLG, GPATCH1, TMC5, DST, NLRP9, RPS6KA6, NFXL1, PIK3C2B, COMP, FCGR1A, PDIA6, SOCS5, AP5M1, IGSF11, ITGB7, RNFT2, ITGA5, NOL6, MMAA, TAF1C, PI4K2B, CAB39, MTA3, RNF115, ARNT2, SLC17A1, ALS2, ALG12, PLEKHG7, SEMA3C, EPB41L5, PLEKHA5, METTL3, PRCC, SPATA16, GABARAPL2, GCM2, CPNE1, ITPKB, PGLS, CKAP2, ATRIP, BMP2K, ARHGEF12, ANXA5, AGAP2, ARHGEF10, PRAME, MGAT5B, YTHDF3, MRPL23, TIMELESS, TMEM87B, CBX5, CALU, VPS13B, MRPS22, AMACR, HSD17B11, NKIRAS1, UBR3, BLK, WDR4, WLS, IL17RC, GDF7, MTRR, SYNE1, AGBL5, EYA2, FUBP1, CCDC83, ADGRG6, SBNO2, NUAK2, PKHD1L1, DENND1A, SLC4A7, ADGRB3, UBR4, CIITA, DNAH11, TMED4, DDX5, ZNF277, CLMN, TOP1MT, DNAJA3, ZMYND11, FEZ1, SF3B3, PRDM14, IRF4, MVB12A, COPB2, ABCA5, DMTF1, SLA, HNRNPU, SLC22A17, NCOR1, DRG2, IL1RAP, HCFC2, XPO5, DDX24, PTPRC, ZNF280D, TLN2, ZBTB20, TBC1D14, SMPD2, ABRAXAS2, ZC3H14, RFC2, BSDC1, FAAH2, FHL3, STAT5B, TRIT1, DCP2, DNMBP, PRRC2A, STK17B, TTLL3, ENO2, PON3, RNF213, SGPL1, ZFP91, DDAH1, NHERF4, KMT2E, MTOR, MOXD1, WEE1, HRC, NOS2, TCF7L1, STEAP4, APLP1, TEX14, WIF1, CLDN15, PLA2G4B, CTSW, AFTPH, HENMT1, CTTN, ATP13A5, BTK, PSTPIP2, USP9Y, ARMCX4, ALDH3B1, TCAIM, MPND, TERT, NF1, CFAP53, ETAA1, SAR1A, PCBP1, HNRNPUL1, AQP2, NCOA5, ATG3, LRAT, CUL4B, LHPP, PTPN18, GATB, TOMM34, PCNA, CHD1, CD44, DIPK2A, ESPN, NPHS2, MST1R, PFKFB3, NOD1, ASTN1, ADAP1, SLC26A4, ABCD1, TLCD5, MUSK, MGAM, KLHL21, TRIM36, LMO1, RIGI, ELAVL1, ADGRD1, ACSL5, ATG16L1, ATP4B, TRIM35, SLC7A11, MMP3, SPTBN5, CLASP1, FYCO1, KRABD5, SOD3, GMPR, MCMBP, NBN, SAT2, IGFBP3, AFF1, SLC26A7, VPS13D, SLC37A4, TRIM27, HORMAD2, RPUSD4, CD2, VARS1, ELMO3, PPFIA1, NDST3, B3GALNT1, CTDSP1, PLXNA2, RPS6KA5, GABRG1, DUSP2, ADAM17, SCAMP4, NR1I2, PNPLA8, KLHL26, FLNA, OR2G2, MRPL12, SIDT2, ITGAX, ARFGEF1, OGFRL1, BTG2, ADGRL1, FBP1, SLC12A4, SFMBT1, AXDND1, PDE7A, VMP1, SMC1A, PTPRA, PRKDC, ATP2A1, THEM6, HSPA4L, EXTL1, SCN7A, SLC39A7, SLCO1B1, TRAM2, PPIE, TRAPPC11, BAZ1B, PRKAG2, FLT3LG, MAFF, SETDB2, PRPF3, NFIA, ACAP2, ADAMTS10, SERINC5, KLHL9, NAPSA, NPHP4, GRB2, MBTPS1, FBXO28, TMEM50B, AKT3, ADGRG4, PODXL2, GRK6, ARHGEF26, GFAP, ZSCAN12, SLC35H1, UGDH, TOX, TGFA, SYCP2L, GTF3C4, PCMT1, SV2A, TCF25, DPF3, ZMAT2, UBE2I, UBA1, NSMCE3, CTNND1, TOR2A, PAAF1, MDGA1, ECE1, CALR3, SH2D4B, RBMS3, TRMT13, LCN2, OR5P2, NFKB1, DNAJC3, MAST2, CFAP65, RAPGEF4, ACSM3, EIF2B3, SLC20A1, MNAT1, EMC8, NDUFAF7, DRD3, RNF10, PLK3, IFI30, DDO, PRRC2C, ECI1, BEGAIN, FOXJ3, NOP58, KIFC2, IGFBP2, WWP2, PSEN2, SLC26A9, DNAH10, ABCF1, SFRP4, FNTB, KPNA1, DDOST, STARD13, MLF2, FTSJ1, FBXL5, MME, IGF2BP1, GLE1, OIT3, PRDX4, TIMM17A, GCC2, CDK6, MYOM3, ATP6V1H, SUN2, CTBS, CPT1C, PSMB9, GOSR2, CREM, CDH1, PRRG3, ADAM23, CLINT1, SLC75A1, ABHD2, ELP1, SLC9A9, THADA, CDH16, DHX29, FIRRM, MTMR6, DGKA, BCAS3, PI4KA, HACL1, MAST1, PDE5A, SKIC3, MACF1, CD19, NOX4, ZNF692, MKLN1, TOGARAM1, AARS2, TGIF1, DAXX, CD6, PRDM1, SERPINF2, CCSAP, GGA1, HLA-DRA, MAEL, CUL1, PRKAA2, ALMS1, ABHD14B, RIOX2, KANK4, DENND2C, RIPOR1, EFHC2, ARHGAP8, ELAPOR1, CHMP4C, AKAP13, FMO5, DTX1, TCTA, MAGI1, DEGS2, SLC4A4, ATP6V0A4, RECQL4, STXBP6, PIDD1, LOXHD1, ABCA4, NSD2, ARFRP1, RUFY1, NUBP2, DOCK4, THBS4, DEF8, TTYH3, ZNF439, MET, DCN, MAP9, DOCK2, ZDHHC4, ATP13A4, TFAP4, SCN8A, NKG7, LANCL2, HNRNPR, TMPRSS12, ITIH4, NPAS2, TPRG1, RTN4IP1, PPP2R1A, UBLCP1, PACS1, ANKRD17, KRI1, RPA3, SLC17A3, SCMH1, DAGLA, OAS2, DROSHA, SF3B2, DENND6A, ADCY10, IFRD2, HMGN4, FRY, CFL2, RPH3A, EXOC1, WDR26, ABCC8, TRAPPC9, PKM, XRCC5, CDC42BPA, EFNA1, GSE1, SGSM3, C1QB, RSPO2, MYO10, RAPGEF3, PHLDA1, PRICKLE4, NXPH1, BBX, POLQ, JAG1, LETM1, IDO2, APOBEC3D, AP1S3, PTK2B, GBP7, NCKAP1L, TRA, HCK, PDS5A, GPATCH4, MS4A8, ACOX1, SZT2, DAO, SREK1IP1, TJP3, C1RL, PDCD10, NUBPL, PAK5, VPS13C, FH, SLCO2B1, SCFD2, ADI1, NDUFV1, EPHA3, CLPX, SH2D4A, CDKN2C, FRA10AC1, EDEM1, DACT2, TRAF3IP2, MFNG, CDC16, TBL2, CYFIP2, RAD17, DISC1, MAPK3, CHN2, SLC18A2, RBM44, FSHR, SPATC1, IRF8, ADGRV1, SPAG1, ROGDI, EP400, CUL5, ZBTB3, LRRCC1, MAS1, LNPEP, IRX1, RIPOR3, MCCC2, CACNA1I, ZBTB37, RTKN, AFAP1, ATP10D, NFKB2, ZNF691, MMP25, SLC25A25, LARP1B, AADACL2, ZNF821, SS18, ZNF343, BLVRA, SEC24B, VCL, JAK1, OVOL2, PSAP, RNASEH2C, AIF1, DDX59, PDZD9, HSD17B13, UGT8, JARID2, IQCH, SMG5, LIPG, WDR1, NKD2, PSIP1, PSMD3, FDFT1, SCLY, PHF3, DCTN1, DPH1, CD74, MTIF2, CHD4, TNIP1, ADPRS, CELSR3, CUL7, FCRLB, ACACA, NUP214, SLC22A9, RGS7, PDE2A, PSME3, KLHL3, PTCD3, PATE2, GABRA3, GNLY, AKR1E2, ABCA1, PDP1, VWA2, CGGBP1, TRABD, RSRC2, GOLGA4, CENPF, FAM53B, TRPV4, CNTNAP4, TMEM53, DDR1, TEX35, COG7, FGFR3, TMEM44, TADA3, TRIM41, SNX4, ELOVL2, NR2C1, ARSL, HS6ST3, EML3, MIS18BP1, CNTROB, NT5DC2, MLXIP, ITSN2, SLC15A2, DNASE1L3, KCNJ14, NFASC, ACSL3, SLC37A3, PMFBP1, LCMT1, TRIM23, C16orf82
